Paper: PMC11717359
Gene lists read by software from the paper's tables and supplementary files (Rummagene). Names were converted to human gene symbols, whatever the organism studied; row order is not kept.

Column: elife-88833-supp2.xlsx-interaction_matrix_SPICE_SYDH_T-Motifs_HOCOMOCO
Genes (286): AHR AIRE ALX1 ARNT ASCL1 ATF1 ATF2 ATF3 ATF4 ATF6 ATOH1 BACH1 BACH2 BATF BATF3 BCL6 BMAL1 CDX1 CDX2 CEBPA CEBPB CEBPD CEBPE CEBPG CLOCK CREB1 CREM CRX CSTA CTCF CTCFL CUX1 DBP DLX3 DUX4 E2F1 E2F2 E2F3 E2F4 E2F5 E2F6 E2F7 EBF1 EGR1 EGR2 EHF ELF1 ELF2 ELF3 ELF5 ELK1 ELK4 EPAS1 ERG ESR1 ESR2 ESRRA ESRRB ESRRG ETS1 ETS2 ETV1 ETV2 ETV4 ETV5 EVX2 FEV FEZF1 FLI1 FOS FOSB FOSL1 FOSL2 FOXA1 FOXA2 FOXA3 FOXC1 FOXH1 FOXI1 FOXJ2 FOXJ3 FOXK1 FOXM1 FOXO1 FOXO3 FOXO4 FOXP1 FOXP2 FOXQ1 GABPA GATA1 GATA2 GATA3 GATA4 GATA6 GFI1 GFI1B GLI3 GRHL2 HIC1 HIF1A HINFP HLF HNF1A HNF1B HNF4A HNF4G HSF1 HSF2 IKZF1 INSM1 IRF1 IRF2 IRF3 IRF4 IRF7 IRF8 IRF9 ISL1 JUN JUNB JUND KLF1 KLF12 KLF15 KLF3 KLF4 KLF5 KLF6 KLF8 KLF9 LEF1 LHX2 LHX3 MAF MAFB MAFF MAFG MAFK MAX MAZ MBD2 MECOM MECP2 MEF2A MEF2B MEF2C MEF2D MEIS1 MEIS2 MITF MTF1 MXI1 MYB MYC MYCN MYF6 MYOD1 MYOG MZF1 NANOG NFE2 NFIA NFIC NFKB1 NFKB2 NFYA NFYB NFYC NOBOX NR1D1 NR1H3 NR1H4 NR1I2 NR1I3 NR2C1 NR2C2 NR2E3 NR3C1 NR4A1 NR4A2 NR5A2 NR6A1 NRF1 OLIG2 ONECUT1 OSR2 OTX2 OVOL1 PATZ1 PAX5 PAX6 PBX1 PBX2 PBX3 PDX1 PPARA PPARG PRDM1 PRDM6 PRRX2 PTF1A RARA RARG RBPJ REL RELB REST RFX1 RFX2 RFX3 RFX5 RORA RORC RUNX1 RUNX2 RUNX3 RXRA RXRB RXRG SALL4 SIX1 SIX2 SMAD2 SMAD3 SMAD4 SNAI1 SNAI2 SOX10 SOX17 SOX2 SOX3 SOX4 SOX5 SOX9 SP1 SP2 SP3 SP4 SPI1 SPIB SRF SRY STAT1 STAT2 STAT3 STAT4 STAT6 TAF1 TAL1 TBP TBX21 TBX3 TCF12 TCF4 TCF7 TEAD1 TEAD4 TFAP4 TFDP1 TFE3 TFEB TGIF1 THAP1 TP53 TP73 USF1 USF2 VDR VEZF1 WT1 ZBTB6 ZEB1 ZFP28 ZFP42 ZFP82 ZFX ZIC1 ZIC3 ZIM3 ZNF146 ZNF18 ZNF41 ZNF76 ZNF8 ZNF85
